Paper: PMC8151755
Source: Rummagene, which extracts columns of genes from supplementary tables. Genes are given as human symbols even where the study used another organism, and not in the table's order.

Column: pharmaceutics-13-00682.nxml--Hydrogels; pharmaceutics-13-00682.nxml--Formulations
Caption: The measured permeation parameters of BH through rat skin are represented in **Table 4**  Ex vivo permeation parameters of BH through rat skinBH solution by passive diffusionBH solution by iontophoresisF1F2F3F4F5F6F7F8F9
Genes (7): ATP5PF F2 F3 F5 F7 F8 F9
